Paper: PMC11988028
Gene lists read by software from the paper's tables and supplementary files (Rummagene). Names were converted to human gene symbols, whatever the organism studied; row order is not kept.

Column: cancers-17-01213.nxml-Table_1-Gene
Genes (19): NRAS PTPN11 KIT IDH2 KRAS DNMT3A IDH1 ASXL1 TET2 TP53 RUNX1 U2AF1 CBL CEBPA FLT3 NPM1 SRSF2 ZRSR2 EZH2
